Paper: PMC13712434
Gene lists read by software from the paper's tables and supplementary files (Rummagene). Names were converted to human gene symbols, whatever the organism studied; row order is not kept.

Column: mmc1.docx-4-Receptor; mmc1.docx-5-Receptor
Genes (5): TLR4 TLR2 NOD2 IFNAR1 TLR3
